Paper: PMC9106907
Source: Rummagene, which extracts columns of genes from supplementary tables. Genes are given as human symbols even where the study used another organism, and not in the table's order.

Column: NIHMS1788183-supplement-Source_Data_Figure_5c.xlsx-16_hr-Source_data_Fig_5c_Motif_enrichment_analysis_of_Differentially_Accessible_Regions_DARs_in_response_to_mIL-2_CD25_vs_PBS_control
Genes (12): CEBPA, CRX, GCM2, NFE2L1, NR2F2, SIX4, SOX17, SREBF2, TFDP1, TWIST1, ZBTB12, ZFP69

Column: NIHMS1788183-supplement-Source_Data_Figure_5c.xlsx-72_hr-Source_data_Fig_5c_Motif_enrichment_analysis_of_Differentially_Accessible_Regions_DARs_in_response_to_mIL-2_CD25_vs_PBS_control
Genes (16): CEBPA, CTCF, ETS1, GRHL1, HOXC12, MYOG, NKX2-3, NKX3-1, NR4A1, RFX4, RUNX1, SOX14, SOX17, ZNF263, ZNF415, ZNF467

Column: NIHMS1788183-supplement-Source_Data_Figure_5c.xlsx-168_hr-Source_data_Fig_5c_Motif_enrichment_analysis_of_Differentially_Accessible_Regions_DARs_in_response_to_mIL-2_CD25_vs_PBS_control
Genes (16): CTCF, DMRT3, FOXK1, GABPA, HINFP, IRF5, LIN54, NKX3-1, PRDM1, RUNX2, SP5, TEAD3, ZKSCAN1, ZNF263, ZNF341, ZNF711
